Source: Rummagene, which extracts columns of genes from supplementary tables. Genes are given as human symbols even where the study used another organism, and not in the table's order.

Genes (6): BGLAP IRF3 TICAM1 TLR2 TLR4 TRAF6
Column: 12885_2015_Article_1032.nxml--Unnamed_0
Caption: In response to mel treatment, TLR2 expression and immunostaining were increased (**1**)  Scoring of immunohistochemical staining of OC cellsOCTLR2TLR4MyD88IKK-αIkBαNFkB p65TRAF6TRIFIRF3

Paper: PMC4322437
